Source: Rummagene, which extracts columns of genes from supplementary tables. Genes are given as human symbols even where the study used another organism, and not in the table's order.

Genes (96): VAPB, CDKN1B, NDUFA1, FBXO47, ZNG1B, ZNG1F, SYCE2, OSTM1, RFX7, LRRC19, TFG, RIT2, SHLD2, KIT, EIF5A2, MRAP2, PGPEP1L, PRAC1, HSPA8, DCUN1D1, CEP295, LBR, HNMT, SEPTIN14, MYLIP, MS4A1, NECTIN1, SEC61B, SEC62, TSPAN13, CLVS2, PCMTD1, LYPLA1, GLS, ZNF181, CYP4X1, HECTD2, GDF9, SNX4, MIS12, BEAN1, AIDA, HTN1, GJC3, MIDN, ANXA3, RBP2, AADAC, CCDC126, CFAP95, NBPF3, CAPN7, MRPS7, TP53BP2, WDR35, MRAP, BCL2L14, ZIM3, ACADM, GABRA1, DIRAS3, TMCC1, AMMECR1, PAIP2, CCT4, NTF3, EIF3J, PPDPFL, PAIP1, MBD2, CCT5, PHACTR4, CLGN, DPH6, RAB18, ZNF655, IRX5, TMSB15B, MARVELD2, MYBL1, AGFG1, DNAAF1, ZNG1E, HMBOX1, CXCL11, ATOSA, TUBA1A, NAP1L5, DCAF12, FNIP2, ARHGEF38, BICDL1, ZIK1, RFX8, ZNG1A, WSB2
Column: 12883_2020_1981_MOESM2_ESM.xlsx-TargetScan7-Target_gene
Caption: Additional file 2: Supplementary Data B. TargetScan 7.2 search result for miR-221-3p

Paper: PMC7666528
